Gene lists read by software from the paper's tables and supplementary files (Rummagene). Names were converted to human gene symbols, whatever the organism studied; row order is not kept.

Genes (8): C12orf57, C2, C3, C4A, C5, C6, C7, C9
Column: fimmu-16-1575490.nxml-Table_3-Communities; Table4.xlsx-Top10-C_Categories-Community

Genes (208): ACP5, ADA, ADA2, ADAM17, ADAR, ADGRE2, AIRE, AKT2, ALG14, AP1S3, ARHGEF1, ARPC1B, ATP2C1, BACH2, BTK, C1GALT1C1, C1QA, C1QB, C1QC, C1R, C1S, C2, C3, C4A, C8A, CARD10, CARD14, CASP10, CASP8, CBLB, CCN6, CD19, CD247, CD3G, CD81, CDC42, CDKN1B, CEBPE, CFTR, CHAT, CHRNA1, CHRNB1, CHRND, CHRNE, CLDN1, COLQ, COPA, CR2, CRYAB, CSF2RB, CTLA4, CTNNB1, CTNNBL1, CYBC1, DCDC2, DCLRE1C, DDX41, DEF6, DNAJC3, DNASE1L3, DNASE2, DOCK11, DOCK8, DOK7, DUT, EGFR, EIF2AK4, ELF4, FADD, FBN1, FCGR2C, FCGR3B, FMR1, FOXD3, FOXP3, FZD6, GALC, GATA2, GFI1, GLIS3, GNAS, GNE, GRIN2A, HAVCR2, HLA-B, HLA-C, HLA-DRB1, HNF1A, HR, ICOS, IFIH1, IFNGR1, IKBKG, IKZF1, IL18BP, IL1R1, IL1RN, IL21, IL2RA, IL2RB, IL36RN, IL37, IL7R, INS, IRF2BP2, ITCH, ITK, JAK1, KCNJ11, LACC1, LAT, LBR, LCK, LCP2, LEMD3, LMNB2, LPIN2, LRBA, LSM11, LYN, MAGT1, MASP2, MEFV, MMP2, MS4A1, MTHFD1, MVK, NBN, NCKAP1L, NCOR2, NFKB1, NFKB2, NHEJ1, NLRC4, NLRP1, NLRP12, NLRP3, NOD2, OTULIN, PAX4, PEPD, PGM3, PIGA, PIK3CG, PIK3R1, PLCG2, PLEC, PMP22, PNP, POLA1, POLG, POMP, PREPL, PRKCD, PSMB10, PSMB8, PSMG2, PSTPIP1, PTEN, RAG1, RAPSN, RASGRP1, RBCK1, RELA, RIGI, RIPK1, RNASEH2A, RNASEH2B, RNASEH2C, SAMHD1, SASH3, SCN4A, SEC23B, SEMA6B, SERPINA1, SERPING1, SH3BP2, SLC6A2, SLC7A7, SMARCAL1, SMPD1, SOCS1, STAT3, STIM1, STING1, STK4, TBX2, THRB, TLR7, TLR8, TNFAIP3, TNFRSF13B, TNFRSF13C, TNFRSF1A, TPP2, TRAPPC2, TREX1, TRHR, TRMT10A, TRNT1, TSHB, TSHR, UBA1, UNC119, USP18, WDR1, XIAP, ZAP70
Column: Table1.xlsx-1_AIIDs_list_892-genetically_associated_disease_genes

Paper: PMC12174166
